Source: Rummagene, which extracts columns of genes from supplementary tables. Genes are given as human symbols even where the study used another organism, and not in the table's order.

Genes (1005): AADAC, ABCA10, ABCA5, ABCA6, ABCA8, ABCA9, ABCB1, ABCB5, ABCC9, ABCD2, ABCG2, ABI3BP, ABLIM3, ACACB, ACADL, ACKR1, ACSM5, ACSS3, ACTG2, ACTL8, ACVR1C, ADAM33, ADAMTS1, ADAMTS5, ADAMTSL4, ADCY5, ADCYAP1R1, ADGRB2, ADGRD1, ADGRD2, ADGRF5, ADGRL3, ADH1A, ADH1B, ADH1C, ADH4, ADIPOQ, ADIRF, ADM2, ADORA2A, ADRA1A, ADRB2, AGTR1, AK5, AKAP12, AKAP19, AKR1C1, AKR1C2, AKR1C3, ALB, ALDH1A1, ALDH1A2, ALDH1A3, ALDH1L1, ALDH3A1, ALDOC, ALKAL2, AMIGO2, AMOTL1, AMZ1, ANGPT1, ANGPTL1, ANGPTL4, ANGPTL7, ANK2, ANKRD29, ANLN, ANTXR2, ANXA3, ANXA8, AOC3, AOX1, AP1M2, APCDD1, APCDD1L, APOB, APOBEC3B, APOD, AQP7, ARHGAP20, ARHGAP36, ARHGEF15, ARL4A, ASF1B, ASPA, ASPM, ASPNAT, ASTN1, ATF3, ATOH8, ATP1A2, AURKA, AURKB, B3GNT5, B4GALNT4, BAALC, BBOX1, BHMT2, BICC1, BICDL1, BICDL2, BIRC5, BMPER, BMX, BOC, BTNL9, BUB1, BUB1B, C10orf90, C14orf132, C14orf180, C16orf89, C2CD2, C6, C7, CA3, CA4, CA9, CACHD1, CADM3, CALB2, CAMP, CAPN11, CAPN13, CAPN6, CASQ2, CAV1, CAV2, CAVIN2, CCDC178, CCDC3, CCDC69, CCDC78, CCDC8, CCL14, CCL21, CCL28, CCN4, CCN5, CCNA2, CCNB1, CCNB2, CCNE2, CCNO, CD209, CD300LG, CD302, CD36, CDC14B, CDC20, CDC20B, CDC25C, CDC45, CDC6, CDCA3, CDCA5, CDCA8, CDH23, CDK1, CDKN1C, CDKN3, CDO1, CDT1, CEBPA, CELF2, CELSR3, CEMIP, CENPA, CENPE, CENPF, CENPM, CENPU, CEP55, CES1, CFAP45, CFD, CFI, CFL2, CHL1, CHRDL1, CHST3, CHST9, CHTF18, CIDEA, CIDEC, CILP2, CKAP2L, CKMT2, CKS2, CLCA4, CLDN11, CLDN19, CLDN3, CLDN5, CLDN8, CLEC3B, CLEC4G, CLIC5, CLIP4, CLMP, CLPSL1, CLSPN, CMA1, CNIH2, CNN1, CNRIP1, CNTFR, CNTN1, CNTNAP2, CNTNAP3, COL10A1, COL11A1, COL14A1, COL17A1, COL25A1, COL4A6, COL6A6, COMP, CORO2B, COX7A1, CPA1, CPAMD8, CPED1, CPM, CREB3L1, CREB5, CRHBP, CRTAC1, CRYAB, CRYBG2, CRYBG3, CSN1S1, CSRNP1, CTHRC1, CTTNBP2, CTXN1, CX3CL1, CXCL10, CXCL13, CXCL2, CXCL9, CYP2A6, CYP2U1, CYYR1, DAAM2, DACT2, DCDC2, DCLK1, DDR2, DEFB1, DEFB132, DENND2A, DEPDC1, DEPDC1B, DES, DGAT2, DIPK2B, DIXDC1, DLC1, DLGAP5, DLK1, DMD, DMRT2, DNAAF3, DNAJB4, DNASE1L3, DOCK11, DOK7, DPP4, DPP6, DPT, DPYD, DQX1, DSC1, DSC3, DTL, DTX1, E2F1, E2F8, EBF1, EBF3, ECM2, ECRG4, ECT2, EDN1, EDN3, EDNRB, EEF1A2, EFEMP1, EGFLAM, EGFR, EGR2, EGR3, ELF5, EMCN, EMILIN2, EMILIN3, EMX1, ENPP2, ENTREP1, EPB42, EPDR1, EPN3, EPS8L1, EPYC, ERCC6L, ERG, ESCO2, ESM1, ESPL1, ESPN, ESRP1, EVPL, EXO1, EYA2, EZH2, F10, F12, F13A1, F3, F8, FABP4, FADS2, FAM107A, FAM111B, FAM13A, FAM13C, FAM3D, FAM89A, FAT2, FAT4, FAXDC2, FBLN5, FBXL19, FGD5, FGF1, FGF10, FGF2, FGF7, FGFBP1, FGL2, FHL1, FHL5, FLNC, FLRT2, FMNL2, FMO2, FOLR1, FOLR2, FOS, FOSB, FOXA1, FOXM1, FOXN3, FOXO1, FREM1, FRMD1, FRMD3, FXYD1, FZD4, G0S2, GABRD, GABRE, GABRP, GALE, GALNT15, GAS1, GAS7, GCOM1, GDF10, GDPD5, GEM, GFAP, GFUS, GGT1, GGTA1, GHR, GIMAP8, GINS1, GIPC2, GJB2, GLDN, GLYAT, GLYATL1, GNAI1, GNAL, GNG11, GNG2, GPAM, GPC3, GPD1, GPIHBP1, GPLD1, GPM6B, GPR12, GPR146, GPR34, GPRASP1, GPRIN1, GPX2, GPX3, GREM2, GRIA1, GRIA4, GRM4, GSTA1, GSTM1, GSTM5, GSTT1, GTSE1, GYG2, GYPC, H2AC18, H2AX, HAGHL, HAS3, HBA1, HBA2, HBB, HCAR2, HEPACAM, HEPN1, HIF3A, HJURP, HLF, HMGCS2, HMMR, HOXA5, HOXA7, HOXA9, HOXB13, HOXC10, HOXC11, HOXC13, HPN, HPSE2, HS3ST4, HS6ST3, HSD17B13, HSD17B6, HSPA12A, HSPB2, HSPB6, HSPB7, HYCC1, IBSP, ID4, IER5L, IGF1, IGF2, IGFBP6, IGSF1, IGSF10, IGSF9, IL17RD, IL1R1, IL20RA, IL21R, IL33, IL6, INMT, INSYN2B, IQGAP3, IQSEC3, IRF7, IRS2, IRX1, IRX6, ISG15, ISM1, ITGA7, ITGB4, ITIH5, ITM2A, ITPRIPL1, JADE1, JAM2, JCHAIN, JPH2, JPT1, KANK1, KAT2B, KCNB1, KCNE1, KCNIP2, KCNJ16, KCNMB1, KCTD14, KIAA0408, KIF11, KIF14, KIF15, KIF18A, KIF18B, KIF20A, KIF23, KIF2C, KIF4A, KIFC1, KIFC2, KIRREL1, KIT, KL, KLB, KLF15, KLF2, KLF4, KLF9, KLHL13, KLHL29, KLHL31, KLK10, KLK11, KLK5, KLK6, KLK7, KLK8, KNL1, KREMEN2, KRT14, KRT17, KRT5, KY, LAD1, LAGE3, LALBA, LAMA1, LAMA2, LAMA3, LAMP5, LARP6, LDB2, LEP, LEPR, LGALS12, LGI4, LGR6, LHFPL6, LIFR, LIMS2, LIPE, LLGL2, LMNB1, LMOD1, LOXL4, LPCAT2, LPL, LRFN5, LRG1, LRIG3, LRRC15, LRRC2, LRRC3B, LRRN3, LRRN4CL, LTBP4, LVRN, LY75, LYNX1, LYVE1, MAB21L1, MAB21L4, MACF1, MAD2L1, MAMDC2, MAML2, MAOA, MAP1LC3C, MARCO, MASP1, MATN2, MB, MCM10, MCM2, MCRIP2, ME1, MEDAG, MELK, MEOX1, MEOX2, MEST, MET, METRN, MEX3A, MFAP2, MFAP4, MFAP5, MGLL, MID1, MKI67, MLXIPL, MMD, MME, MMP1, MMP11, MMP13, MMP28, MMP9, MMRN1, MMRN2, MND1, MOB3B, MOCS1, MRAP, MRAS, MRC1, MRGPRF, MS4A15, MSRB3, MT1A, MT1M, MT1X, MTARC1, MTFR2, MTURN, MUC16, MUCL1, MYBL2, MYBPC1, MYCT1, MYEOV, MYH1, MYH11, MYOC, MYOM1, NAT14, NAV2, NCALD, NCAM1, NCAPG, NCAPH, NDC80, NDN, NDRG2, NECTIN4, NEIL3, NEK2, NGFR, NME3, NMNAT2, NMT2, NNAT, NOVA1, NPR1, NPY2R, NR3C1, NR3C2, NR4A1, NRG1, NRG2, NRN1, NSG1, NT5E, NTRK2, NTRK3, NTS, NUF2, NUP210, NUSAP1, NWD2, OGN, OIP5, OLFML1, OPRPN, ORM1, ORM2, OSR1, OXTR, P2RY12, PAFAH1B3, PALM2AKAP2, PALMD, PAMR1, PAPPA2, PAQR4, PAX9, PBK, PCDH18, PCDH19, PCDH9, PCDHGB7, PCK1, PCLAF, PCOLCE2, PCSK5, PDE11A, PDE1C, PDE2A, PDE3B, PDE5A, PDE8B, PDGFD, PDGFRA, PDK4, PDLIM3, PDZD2, PDZRN3, PEAR1, PELI2, PENK, PER1, PFKFB1, PGM5, PHLDB2, PI15, PI16, PI3, PID1, PIGR, PIK3C2G, PIMREG, PIP, PITX1, PKD2, PKHD1L1, PKMYT1, PKP1, PKP3, PLA2G2A, PLA2G4A, PLA2R1, PLAAT5, PLAC1, PLAC9, PLD1, PLEKHH2, PLIN1, PLIN4, PLK1, PLP1, PLPP4, PLSCR4, PLTP, PLXNA4, PM20D2, POC1A, PODN, POLQ, PPARA, PPARG, PPL, PPP1R12B, PPP1R16B, PPP1R1A, PRC1, PRELP, PREX2, PRG4, PRICKLE2, PROS1, PRR15L, PRRT4, PRSS8, PRUNE2, PSRC1, PTCH1, PTGDS, PTGFR, PTGIS, PTGS2, PTN, PTPN21, PTPRB, PTPRQ, PTPRZ1, PTTG1, PTX3, PYCARD, PYCR1, PYCR3, PYDC1, PYGM, RAB25, RAB26, RAD51, RAD54L, RAMP1, RAPGEF3, RARRES2, RASD1, RASIP1, RASSF7, RBMS3, RBP4, RBP7, RCC1, RDH5, RDM1, RECK, RECQL4, RELN, RERGL, RET, RGL1, RGMA, RGN, RGS2, RGS6, RHOU, RHPN1, RIC3, RMI2, RNASE7, RNF150, ROBO4, RRM2, RSPO3, RUMY2, RXRG, RYR1, RYR3, S100A14, S100A7, S100A7A, S100B, S100P, S1PR1, SAA1, SAA2, SACK1D, SACK1H, SAMD11, SAMD4A, SAMD5, SAPCD2, SBK1, SCARA5, SCGB3A1, SCN2A, SCN2B, SCN3A, SCN3B, SCN4A, SCN4B, SCUBE3, SDK1, SELP, SEMA3D, SEMA3G, SEMA5A, SEMA6A, SEMA6D, SFRP1, SFXN2, SGCG, SGK1, SGO1, SH3BGRL2, SHCBP1, SHE, SHROOM4, SIK2, SIRPA, SKA1, SKA3, SLC16A12, SLC16A7, SLC17A7, SLC19A3, SLC1A3, SLC22A3, SLC25A22, SLC27A6, SLC29A4, SLC2A4, SLC35F3, SLC44A4, SLC50A1, SLC52A2, SLC6A2, SLC7A10, SLC7A3, SLC7A5, SLCO1A2, SLIT2, SLIT3, SLPI, SLX1B, SMOC1, SMYD1, SNCG, SNTG2, SOCS2, SOD3, SORBS1, SOSTDC1, SOX10, SOX12, SOX5, SOX7, SPAG5, SPC24, SPC25, SPDEF, SPHKAP, SPON1, SPRY1, SPRY2, SPX, SQLE, SRPX, ST6GALNAC1, STAB2, STAC2, STEAP4, STXBP1, SVEP1, SYN2, SYNE3, SYNM, SYNPO2, TACC1, TACC3, TACR1, TAT, TBX15, TCEAL7, TDO2, TEDC2, TEK, TESMIN, TF, TFPI, TFPI2, TGFBR3, THRB, THRSP, TIMP4, TINAGL1, TJP3, TK1, TLE4, TLN2, TLR4, TM4SF18, TMCC3, TMEM100, TMEM132A, TMEM132C, TMEM220, TMEM255A, TMEM37, TMEM47, TMTC1, TNFRSF10D, TNMD, TNNT1, TNNT3, TNS4, TNXB, TONSL, TOP2A, TP63, TPPP, TPRN, TPX2, TRARG1, TRDN, TRIB3, TRIM29, TRIP13, TRMT9B, TROAP, TRPA1, TSHZ2, TSLP, TSPAN7, TSPAN8, TTC28, TTK, TTYH1, TUBA3E, TUBB3, TYMP, TYMS, UBE2C, UBE2S, UBE2T, UHRF1, UNC5B, USP44, VEGFD, VGLL3, VIT, VLDLR, VSIG2, VSIR, VSTM4, WASF3, WDR62, WDR86, WDR90, WIF1, WLS, WT1, XPNPEP2, ZBTB16, ZEB2, ZFHX4, ZG16B, ZMYND10, ZNF423, ZNF462, ZNF695, ZWINT
Column: Table3.xlsx-Sheet1-BRCA

Genes (984): A2ML1, ABCA12, ABCA13, ABCA8, ABCC6, ABCC8, ABI3BP, ABTB3, ACAA2, ACACB, ACKR1, ACSM3, ACTG2, ADAM12, ADAM28, ADAMTS12, ADAMTS13, ADAMTS2, ADAMTS20, ADAMTS8, ADCY2, ADCY5, ADCY6, ADGRD1, ADGRV1, ADH1B, ADH1C, ADHFE1, ADORA2B, AFF3, AIM2, AIPL1, AKAP12, ALDH1A1, ALDH3B2, ALDOB, ALPG, ANG, ANGPTL1, ANLN, ANO5, ANXA10, ANXA3, ANXA8, ANXA8L1, AOC3, APOBEC3B, APOD, AQP1, AQP4, AQP5, ARHGAP11A, ARHGAP26, ARHGDIG, ARHGEF10L, ARHGEF4, ARRB1, ASAH2, ASB5, ASF1B, ASIC2, ASPM, ASTN1, ATOH8, ATP1A2, ATP2A3, ATP4A, ATP4B, ATP6V0E2, ATP8A1, AURKA, AURKB, AZGP1, B3GALT5, B3GAT1, B3GNT6, B3GNT7, B4GALNT1, B4GALNT2, BARX2, BCAS1, BCL11B, BEND4, BIRC5, BLM, BMAL2, BMP3, BNC1, BPIFB1, BRCA1, BRDT, BTBD16, BTG2, BUB1, BUB1B, C12orf56, C16orf89, C18orf54, C1QL4, C1QTNF12, C1QTNF9B, C6, C7, C9orf152, C9orf72, CA4, CA8, CAAP1, CAB39L, CACFD1, CACNA1H, CADM2, CALB1, CALCOCO1, CALML3, CALML5, CAPN13, CAPN5, CAPN6, CAPN8, CAPN9, CAPNS2, CASQ2, CBY2, CCDC190, CCDC69, CCKAR, CCKBR, CCL14, CCN5, CCNA1, CCNA2, CCNB1, CCNB2, CCNF, CCNP, CD109, CD177, CD24, CDC20, CDC25B, CDC45, CDC6, CDCA2, CDCA3, CDCA5, CDCA7, CDCA8, CDH12, CDH18, CDH3, CDH8, CDHR1, CDK1, CDKN3, CDT1, CEL, CELF3, CEMIP, CENPA, CENPE, CENPF, CENPK, CENPM, CEP55, CERS3, CFAP47, CFAP74, CFAP91, CFC1B, CGNL1, CHGA, CHIA, CHL1, CHP2, CHRDL1, CIDEC, CILP, CKAP2L, CLCA2, CLDN1, CLDN16, CLDN18, CLDN19, CLDN7, CLDN8, CLEC3B, CLIC6, CLMN, CLSPN, CNGB1, CNKSR2, CNN1, CNTN1, CNTN2, CNTN3, COBL, COCH, COL10A1, COL11A1, COL14A1, COL17A1, COL21A1, COL6A5, COL7A1, COX7B2, COXFA4L2, CP, CPA2, CPLX2, CPM, CPNE7, CRISP3, CRYAA, CSAG1, CSAG2, CSAG3, CSMD1, CSRNP1, CT45A2, CT45A5, CT55, CTHRC1, CTNND2, CTSE, CUX2, CXCL12, CXCL17, CXCL5, CXCL9, CYBRD1, CYFIP2, CYP1B1, CYP24A1, CYP2C19, CYP2C9, CYP3A5, CYP4B1, DAAM2, DAPK1, DCAF4L2, DCDC2, DCLK1, DDIAS, DDX3Y, DDX53, DEPDC1, DEPDC1B, DEPP1, DES, DHRS2, DLGAP5, DLX2, DLX3, DLX6, DMC1, DMD, DMRT2, DMRTA1, DNAH11, DNAH17, DNAH3, DNER, DPP6, DPT, DSC3, DSCAML1, DSG3, DTL, DUSP4, DUSP9, E2F2, E2F7, ECRG4, ECT2, EDAR, EGF, ELAPOR1, EMX1, ENAM, ENPP4, EPHA7, EPS8L3, ERCC6L, ERICH5, ERO1B, ESCO2, ESPL1, ESPN, ESRRB, ESRRG, ETNPPL, EXO1, EYA2, F12, FABP6, FAIM2, FAM107A, FAM111B, FAM135B, FAM149A, FAM153A, FAM177B, FAM178B, FAM184B, FAM3D, FANCA, FAP, FAT2, FCGR3A, FCHO1, FER1L6, FGF11, FGFBP1, FHL1, FIBCD1, FLNC, FLRT2, FLRT3, FMN2, FMO5, FMOD, FOSB, FOXA3, FOXD1, FOXE1, FOXF1, FOXJ1, FOXM1, FOXQ1, FRMD1, FRRS1, FRY, FSCN1, FST, FSTL4, FSTL5, FUT9, FXYD4, GABARAPL1, GABRB3, GABRG3, GABRP, GABRQ, GAD1, GADD45B, GAGE12D, GAGE12J, GAGE2D, GAL, GALNT12, GALNT14, GALNT6, GARIN5B, GAST, GATA4, GATA5, GATA6, GBP6, GBX2, GC, GCOM1, GFRA1, GFRA3, GHRL, GINS1, GINS2, GINS4, GJA3, GJB3, GJB4, GJB5, GKN1, GKN2, GLDC, GNAZ, GNG7, GP2, GPM6A, GPR149, GPR155, GPR87, GRAMD2A, GREM2, GRHL3, GRIA4, GRIK3, GRIN2D, GRIN3B, GRK5, GRM4, GSDMC, GSDME, GSTM5, GSTT1, GTSE1, GTSF1, GULP1, H1-3, H2BC11, H3C8, HAP1, HAS3, HBA2, HBB, HCAR2, HDC, HEPACAM2, HES2, HGD, HIF3A, HJURP, HMGA2, HMGCS2, HMMR, HNF1B, HORMAD1, HPGD, HRK, HROB, HS3ST3A1, HS3ST6, HS6ST2, HS6ST3, HSD17B3, HSPB6, HTR1E, HTR2C, ICA1, IGF2BP3, IHH, IL12RB2, IL1A, IL20RB, IL33, IL33R, IL36RN, ILDR1, INA, INSC, IQGAP2, IQGAP3, IRAG1, ITGA7, ITGA8, ITGB6, ITIH5, ITM2A, IVL, JCHAIN, KALRN, KAT2B, KBTBD12, KCNA5, KCNE2, KCNG1, KCNG3, KCNJ16, KCNJ3, KCNMB1, KCNQ1, KCNS3, KHDC1L, KIAA0408, KIAA1210, KIF11, KIF13B, KIF14, KIF15, KIF18A, KIF18B, KIF1A, KIF20A, KIF23, KIF2C, KIF4A, KIF4B, KIFC1, KISS1R, KIT, KL, KLF14, KLF15, KLF2, KLHDC7A, KLHDC7B, KLRG2, KNL1, KREMEN2, KRT13, KRT14, KRT15, KRT16, KRT17, KRT31, KRT5, KRT6A, KRT6B, KRT6C, KRT7, KRT75, LAMP3, LAMP5, LCN10, LDB3, LEMD1, LEPR, LGALS4, LGALS7, LGALS7B, LGR6, LHX9, LIMCH1, LIPF, LIPH, LMNB1, LMOD1, LOX, LPAR3, LPIN2, LRIG1, LRP8, LRRC2, LRRC31, LTF, LY6D, LY6K, LYPD3, MAB21L1, MAEL, MAGEA1, MAGEA10, MAGEA11, MAGEA12, MAGEA2, MAGEA3, MAGEA4, MAGEA6, MAGEA9B, MAGEB2, MAGI1, MAL, MAP2, MAP7D2, MAPK12, MAPK4, MAPK8IP2, MASP1, MCF2L, MCM10, MCM2, MDFI, ME3, MECOM, MEGF10, MELK, MELTF, MFAP4, MGLL, MGP, MIA2, MITF, MKI67, MKRN3, MMP1, MMP11, MMP12, MMP13, MMRN1, MOB3B, MROH7, MS4A15, MT1A, MT1G, MT1M, MTAP, MTFR2, MUC16, MUC21, MUC5B, MUC6, MUCL3, MYB, MYBL2, MYEF2, MYEOV, MYH11, MYOC, MYOCD, MYOM1, MYRF, MYRIP, NAA11, NAALADL2, NBEA, NCAM1, NCAPG, NCAPH, NDC80, NDRG2, NEDD9, NEFH, NEFL, NEGR1, NEIL3, NEK2, NELL2, NETO2, NEUROD1, NGB, NKD2, NKX6-2, NOSTRIN, NOTUM, NOVA1, NPW, NR0B2, NR2E1, NR2F2, NR3C2, NR4A3, NR5A1, NRCAM, NRG1, NRG2, NRXN1, NTN4, NTRK2, NTRK3, NUDT1, NUDT8, NUF2, NUSAP1, NXPH4, ODAM, OGN, OIP5, ORC1, ORC6, OTOP3, P2RY1, P2RY14, P2RY2, PADI3, PAGE2, PALM2AKAP2, PALM3, PAQR4, PAQR8, PARPBP, PASD1, PAX9, PBK, PBLD, PBX1, PCDH1, PCDH9, PCLAF, PCP4, PCSK2, PCSK9, PDGFD, PDILT, PDK4, PDZRN4, PEBP4, PELI2, PGA3, PGA4, PGA5, PGC, PGCKA1, PGM5, PI16, PID1, PIGR, PIK3C2G, PIRT, PIWIL2, PKHD1L1, PKMYT1, PKP1, PLA2G2A, PLAA, PLAAT3, PLAAT5, PLAC8, PLCB4, PLCH2, PLCXD3, PLEKHA6, PLIN1, PLK1, PLN, PLP1, PM20D1, PNCK, PNLDC1, PNPLA1, PNPLA7, PODN, POLQ, POPDC1, POU6F2, PPARG, PPARGC1A, PPM1K, PPP1R12B, PPP1R14C, PPP1R1A, PPP1R9A, PPP2R2C, PRAME, PRC1, PRDM16, PRELP, PRKAA2, PRKACB, PRLR, PROM1, PRR11, PRR15L, PRSS1, PRUNE2, PSAPL1, PSCA, PTCHD1, PTGER3, PTGIS, PTH2R, PTHLH, PTPRN2, PTTG1, PTX4, PUS7, QRFPR, RAB6B, RAD51, RAD51AP1, RAD54L, RAI2, RBL1, RBPMS, RBPMS2, RCAN2, RCC1, RCOR2, RECQL4, REDIC1, REEP1, REG1A, REPS2, RERGL, RGL3, RGN, RGS2, RGS5, RHOU, RHOV, RIC3, RIMBP3, RIMS2, RIMS3, RIMS4, RNASE10, RNASE4, RNFT2, RPS4Y1, RPS6KA2, RPS6KA6, RRM2, RSPO2, RTN4R, RTN4RL1, RUMY1, RUMY2, RUMY4, S100A2, S100P, S1PR5, SACK1A, SACK1B, SACK1C, SAGE1, SAPCD2, SCARA5, SCN7A, SCNN1B, SCUBE1, SCUBE2, SELENBP1, SELENOP, SELP, SEMA3E, SERPINA4, SERPINA5, SERPINB5, SERPINB6, SFRP1, SGK2, SGO2, SGSM1, SH2D5, SH3BGRL2, SH3BP1, SH3GL2, SHANK2, SHCBP1, SHISA3, SHROOM3, SIM2, SIX1, SKA1, SLC13A3, SLC26A7, SLC26A9, SLC28A2, SLC2A4, SLC30A3, SLC38A4, SLC47A2, SLC4A11, SLC4A4, SLC5A12, SLC60A1, SLC6A15, SLC6A2, SLC9A3, SLC9A4, SLCO1B1, SLCO1B3, SLCO2A1, SLITRK1, SMOC2, SNAPC1, SNRPN, SNTB1, SOCS2, SOHLH2, SORBS1, SORBS2, SORCS1, SOSTDC1, SOWAHA, SOX15, SP8, SPAG5, SPDEF, SPDYC, SPINK1, SPMAP2, SPP1, SPRR1A, SPRR1B, SPRR2A, SPRR2D, SPRR3, SPTLC3, SPTSSB, SRD5A1, SRL, SST, SSTR1, SSX1, STC2, STEAP4, STIL, STMN2, STRA6, STRA8, STS, STUM, SULT1B1, SULT1C2, SVIP, SYBU, SYNE1, SYNPO2, SYT14, SYTL2, SYTL5, TBX1, TCEAL2, TDO2, TDRD1, TDRD3, TDRD5, TEDC2, TENM1, TENM2, TENT5C, TESC, TESMIN, TEX15, TF, TFAP2A, TFAP2C, TFF1, TFF2, TGFBR2, TGM2, TGM3, THRB, TICRR, TJP3, TK1, TLE2, TM4SF19, TMC5, TMEM229A, TMEM63C, TMEM8B, TMEM98, TMOD1, TMPRSS2, TMT1A, TNFRSF18, TNIK, TNNI3, TNNT1, TNS4, TNXB, TOP2A, TOX, TOX3, TP63, TP73, TPO, TPX2, TRIB3, TRIM29, TRIM54, TRIM7, TRIM72, TRIP13, TROAP, TRPA1, TRPV4, TSKS, TSPAN10, TSPAN12, TSPAN8, TTK, TTLL7, TUBA3E, TUBAL3, TUBB3, TYMP, UBE2C, UCN2, UGT2B15, UHRF1, ULBP2, USH1C, USH1G, USP26, VAX1, VILL, VIPR2, VSIG1, VSIG2, VSNL1, WDHD1, WDR31, WDR49, WDR62, WDR72, WFDC1, WNK4, WNT10A, WNT3A, WNT7A, WNT7B, XKR4, ZBTB16, ZCCHC12, ZDHHC19, ZIC2, ZIC5, ZNF331, ZNF385B, ZNF536, ZNF608, ZNF750
Column: Table3.xlsx-Sheet1-ESCA

Genes (977): ABCA8, ABCA9, ABCC2, ABCC8, ABCG2, ABHD12B, ABHD3, ABI3BP, ACKR1, ACSL6, ACTR3B, ADAM32, ADAMDEC1, ADAMTS1, ADAMTSL2, ADAMTSL3, ADCY5, ADCYAP1R1, ADGRB3, ADGRL2, ADGRL3, ADGRV1, ADH1A, ADH1B, ADH1C, ADHFE1, ADRA2A, ADRA2C, ADTRP, AFF3, AGMO, AGR3, AHCYL2, AHNAK2, AJUBA, AKAP12, AKAP19, AKR1B10, AKR1C4, ALDH1A1, ALDH1L1, ALDH4A1, ALPG, ALPI, AMOTL1, AMPD1, ANGPTL1, ANGPTL7, ANK2, ANO5, ANPEP, AOC3, APCDD1, AQP8, AREG, ARHGDIG, ARL14, ARNT2, ARRDC4, ASB2, ASB5, ASCL2, ASGR1, ASIC1, ASPA, ASPHD1, ATP1A2, ATP2B1, AXDND1, AXIN2, AXL, AZGP1, B3GALT1, B3GALT4, B3GALT5, B3GNT6, B3GNT7, B4GALNT2, B4GALNT4, BARX2, BBLN, BCHE, BEST3, BEST4, BEX1, BEX4, BEX5, BHLHE40, BHLHE41, BMP2, BMP3, BMP7, BOP1, BRINP3, BST2, BTBD3, C11orf86, C16orf89, C1orf115, C2, C20orf204, C2CD4B, C3orf70, C4BPA, C7, C8G, CA1, CA2, CA7, CA9, CACNA1D, CACNA2D1, CACNG4, CADM2, CADM3, CAP2, CAPN9, CAPS, CARD14, CASQ2, CAV1, CAVIN2, CBX2, CBY2, CCBE1, CCDC68, CCDC69, CCL14, CCL19, CCL20, CCL21, CCL24, CCN5, CCNO, CCNP, CD163L1, CD177, CD209, CD302, CD36, CDC42BPA, CDC42EP5, CDH19, CDH22, CDH3, CDKN2A, CEACAM7, CEL, CELF5, CELSR1, CEMIP, CES1, CFAP74, CFB, CFD, CFI, CFL2, CGREF1, CHFR, CHGA, CHGB, CHI3L1, CHL1, CHN2, CHODL, CHP2, CHRDL1, CHST5, CIDEC, CIITA, CILP, CKMT2, CLCA1, CLCA4, CLDN1, CLDN2, CLDN23, CLDN5, CLDN8, CLEC10A, CLEC2A, CLEC3B, CLIC4, CLIC5, CLIP3, CLIP4, CLMP, CLSTN2, CLTCL1, CMA1, CNGA3, CNN1, CNR1, CNTFR, CNTN1, CNTN2, CNTN3, CNTNAP3, COL10A1, COL11A1, COL9A3, COMP, CP, CPA3, CPA6, CPB1, CPEB1, CPED1, CPLX1, CPM, CPN1, CPNE7, CPVL, CRABP1, CRACD, CRIPTO, CRYAB, CST1, CST4, CTNND2, CTSE, CTSG, CTSV, CWH43, CXCL10, CXCL11, CXCL12, CYBA, CYBRD1, CYP24A1, CYP2W1, CYP3A5, CYP4F3, CYP4X1, DAAM2, DACH1, DACT3, DAO, DCLK1, DDN, DDR2, DDX3Y, DEFA5, DEFA6, DGAT2, DHRS2, DHRS9, DKK4, DLX3, DLX6, DMBX1, DMD, DMKN, DNAJB5, DNAJC15, DNASE1L3, DOK7, DPEP1, DPP10, DPP6, DPT, DSC2, ECI2, ECRG4, EDAR, EDIL3, EDN3, EDNRB, EEF1A2, EFEMP1, EGF, EHD2, EIF1AY, ELAVL2, EML1, EMP1, ENGASE, ENPP3, ENPP6, ENTPD2, ENTPD3, ENTREP2, EPB41L3, EPHA4, EPHA7, EPOP, EPSTI1, EPYC, ERP27, ERRFI1, ESM1, ETHE1, ETV4, EVA1A, EYA1, F12, F13A1, FABP1, FABP2, FADS2, FAM107A, FAM107B, FAM135B, FAM13C, FAM151A, FAM177B, FAM180B, FAM3B, FBLN2, FBXO2, FCHO1, FER1L6, FERMT2, FEV, FEZF1, FFAR4, FGA, FGF18, FGF2, FGFBP2, FGFRL1, FGL2, FHL1, FIBCD1, FLNC, FOLR2, FOXA1, FOXD3, FOXF2, FOXJ1, FOXP2, FOXQ1, FRMPD4, FRZB, FSTL4, FUT9, FXYD1, FXYD5, FXYD6, GABRB3, GABRG2, GAD1, GADD45G, GALC, GALNT6, GAP43, GAS7, GBA3, GCG, GCNT2, GCNT3, GCOM1, GCSAML, GDF10, GDPD2, GDPD5, GFRA1, GFRA2, GFRA3, GLDN, GLP2R, GLS2, GNAI1, GNAO1, GNE, GNG2, GOLGA7B, GP2, GPC5, GPM6A, GPM6B, GPR143, GPR15, GPT, GPX3, GRAMD1A, GRB14, GRB7, GREM2, GRHL3, GRIK3, GRIN2D, GRM4, GRPR, GSTA1, GSTM2, GSTM3, GSTM5, GTF2IRD1, GTF3C6, GUCA2A, GUCA2B, GUCY1A1, HAGHL, HAND2, HAPLN1, HBA1, HBA2, HBB, HEPACAM2, HES6, HGD, HHLA2, HILPDA, HLA-DQB1, HMGCLL1, HMGCS2, HOXA10, HOXA7, HOXA9, HOXC11, HOXD1, HPGD, HS6ST2, HSD17B2, HSPA2, HSPB6, HSPB7, HSPB8, HUNK, ICAM5, IGFBP6, IGFL1, IL1R2, IL33, IL6R, INA, INSL5, INSM1, IRAG1, IRX3, IRX5, ISM2, ITGA8, ITIH5, ITLN1, ITM2A, JAG2, JAZF1, JCHAIN, JPH2, KBTBD11, KCNAB2, KCNH4, KCNK10, KCNK15, KCNMA1, KCNMB1, KCTD9, KDM5D, KIAA0408, KIAA0513, KIF12, KIF1A, KIF25, KIF5A, KIFC2, KITLG, KLF9, KLHL35, KLK10, KLK6, KLRG2, KREMEN2, KRT14, KRT16, KRT20, KRT23, KRT24, KRT5, KRT6A, KRT6C, KRT75, KRT80, KRTAP13-2, KRTAP5-5, L1CAM, LAMA2, LARGE2, LDB3, LDHD, LEF1, LEPR, LGALS2, LGI1, LGR5, LIFR, LILRB5, LIME1, LIMS2, LINGO3, LIPH, LIX1, LMO3, LMOD1, LONRF2, LPAR1, LPP, LRRC19, LRRC36, LRRC56, LRRC7, LRRC8E, LRRK2, LRRTM1, LTBP4, LTK, LY6G6D, LY6G6F, LYVE1, MAB21L2, MADCAM1, MAL, MAMDC2, MAOB, MAPK6, MASP1, MEGF11, MEIS2, MESP1, METTL17, MFAP4, MFAP5, MFSD12, MLXIPL, MME, MMP11, MMP28, MMP7, MMP9, MMRN1, MOGAT2, MORN5, MPDZ, MPEG1, MPV17L, MPZ, MRGPRF, MROH6, MS4A12, MS4A2, MSRB3, MSTN, MSX1, MT1E, MT1F, MT1G, MT1H, MT1M, MT1X, MT3, MUC2, MUC4, MUSK, MXD1, MYADML2, MYBPC1, MYEOV, MYH7B, MYOC, MYOCD, MYOM1, MYOM3, NANOS3, NAT16, NAT2, NBEA, NBPF6, NDN, NEBL, NEDD9, NEFL, NEGR1, NEURL3, NFE2L3, NGB, NIBAN1, NKD1, NKD2, NKX2-3, NLGN1, NLRP2, NLRP6, NMU, NOL4, NOTUM, NOVA1, NPTX1, NPY1R, NPY2R, NR0B2, NR3C1, NRAP, NRXN1, NSG2, NSMF, NT5E, NTN1, NTN4, NTRK2, NTSR1, NXPE4, OBP2B, OBSCN, OCA2, OGN, OLFM1, OLFM3, ORM1, OTC, OTOP2, OTOP3, OTX1, P2RX2, P2RY14, P3H2, PABPC1L, PADI2, PAH, PAQR4, PCDH19, PCDH7, PCK1, PCOLCE2, PCP4L1, PCSK1, PCSK1N, PCSK2, PCSK5, PDE2A, PDE4D, PDE5A, PDGFD, PDGFRA, PDK4, PDLIM3, PDX1, PDZRN4, PEG10, PERM1, PFN2, PGGHG, PHGR1, PHLDB2, PHLPP2, PHOX2A, PHOX2B, PI15, PI16, PIRT, PITPNM3, PITX2, PKIB, PKLR, PKMYT1, PKP1, PLA2G2A, PLAC1, PLAC8, PLAC9, PLCD3, PLCXD3, PLEKHN1, PLEKHS1, PLIN4, PLN, PLP1, PMP2, PMP22, PNCK, PODN, POPDC1, POPDC2, POU2AF1, POU5F1B, PPP1R12B, PPP1R9A, PRELP, PRICKLE2, PRIMA1, PRKACB, PRKAR2B, PRKCB, PRPH, PRR7, PRSS22, PRSS33, PSAT1, PSD, PTGDR, PTGES, PTGS1, PTGS2, PTK7, PTN, PTP4A3, PTPRO, PTPRR, PTPRU, PTPRZ1, PYGM, PYY, RAB27A, RBBP8NL, RBFOX3, RBM20, RBPMS, RBPMS2, RCAN2, RDX, REC8, RECQL4, REEP6, REG1A, REG1B, REG3A, REG4, RELL2, RELN, REP15, RERG, RERGL, RET, RETNLB, RGMA, RGS1, RGS2, RHEX, RHOBTB1, RHPN1, RNASE7, RNF125, RNF150, RNF152, ROR1, ROS1, RP1, RPS28, RPS4Y1, RSPO2, RTEL1, RTL8A, RTL8C, RXRG, S100A14, S100A16, S100B, SALL4, SAMD10, SAPCD2, SBK1, SCAND3, SCARA5, SCEL, SCG2, SCG3, SCGN, SCN7A, SCN9A, SCNN1B, SCNN1G, SCRG1, SDCBP2, SEMA3E, SEPTIN3, SERPINA10, SERPINA6, SERPINA7, SETBP1, SEZ6, SFRP1, SFRP4, SFRP5, SGCE, SGK1, SH2D6, SH3BGRL, SHISA3, SHISA9, SHISAL1, SI, SIGLEC6, SIM2, SIX1, SKAP2, SLC13A3, SLC15A1, SLC16A12, SLC17A4, SLC17A7, SLC17A8, SLC17A9, SLC22A11, SLC25A34, SLC27A6, SLC30A10, SLC30A2, SLC41A2, SLC4A4, SLC51B, SLC5A6, SLC5A7, SLC60A1, SLC6A19, SLC6A20, SLC6A4, SLC6A6, SLC9A2, SLCO2A1, SLCO4A1, SLCO4C1, SLIT3, SLITRK6, SMPDL3A, SNRPN, SNTB1, SNURF, SOCS2, SORBS2, SORCS1, SOSTDC1, SOX10, SOX14, SP5, SP6, SPACA3, SPARCL1, SPART, SPDYC, SPEG, SPIB, SPINK4, SPINK5, SPOCK3, SPON1, SPPL2A, SPTBN2, SRPX, SRPX2, SSBP2, SSC5D, SSPN, SST, SSTR5, ST3GAL4, ST8SIA3, ST8SIA6, STC2, STK31, STMN2, STMN3, STMN4, STON1, STOX2, STRA6, SULT1A2, SYCP1, SYNM, SYNPO2, SYT13, SYT4, SYT7, TAC1, TACR2, TAGLN3, TBC1D3G, TBX10, TCEAL7, TCF21, TCF7, TCFL5, TCIM, TCN2, TDP2, TEAD4, TENM1, TENT5A, TFR2, TG, TGIF2, THBS4, TICAM2, TLX1, TM4SF20, TMCC3, TMEM100, TMEM198, TMEM220, TMEM252, TMEM253, TMEM255A, TMEM35A, TMEM47, TMEM52, TMEM59L, TMEM72, TMEM82, TMIGD1, TMPRSS13, TMSB4Y, TMT1A, TMTC1, TNFRSF11A, TNFRSF17, TNFRSF19, TNFRSF6B, TNNC2, TNNI3, TNS4, TNXB, TOP1MT, TOX, TPH1, TPSAB1, TPSB2, TPSD1, TPSG1, TRIB3, TRIM29, TRIM40, TRIM58, TRPA1, TRPM3, TRPM6, TSPAN11, TSPEAR, TUBB2A, TUBB2B, TUSC3, TYRP1, UBD, UBE2C, UCHL1, UGT1A1, UGT1A10, UGT1A8, UGT2A3, UGT2B15, UMODL1, UNC5A, UNC5C, UPK3BL1, USP2, USP9Y, UTY, VAT1L, VEGFD, VENTX, VGF, VIP, VIT, VLDLR, VPS35L, VSIG2, VSNL1, VSTM2A, VSTM2L, VWA2, WDR97, WHRN, WNT11, WNT2, WNT7B, WWTR1, ZBTB7C, ZCCHC24, ZDHHC2, ZEB1, ZEB2, ZFY, ZG16, ZNF334, ZNF536, ZNF655, ZNHIT2, ZP3, ZSCAN18
Column: Table3.xlsx-Sheet1-READ

Paper: PMC11652538
